Paper: PMC8200475
Gene lists read by software from the paper's tables and supplementary files (Rummagene). Names were converted to human gene symbols, whatever the organism studied; row order is not kept.

Column: Data_Sheet_1.docx-1-; Data_Sheet_1.docx-8-Group
Caption: The ingredients listed in **Supplementary Table 1**  Click here for additional data file
Genes (6): C4A, C6, C2, C3, C5, C7

Column: Data_Sheet_1.docx-8-Arctigenin_concentration_mg_mL_1
Caption: The ingredients listed in **Supplementary Table 1**  Click here for additional data file
Genes (5): C6, C5, C7, C4A, C3
